Paper: PMC8113189
Source: Rummagene, which extracts columns of genes from supplementary tables. Genes are given as human symbols even where the study used another organism, and not in the table's order.

Column: 401_2021_2300_MOESM3_ESM.xlsx-Sheet_1-Gene
Caption: Supplementary file3 (XLSX 13 KB)
Genes (27): PTPRD, GNAS, POLE, SMAD4, NOTCH1, APC, BRCA1, TBX20, TET2, MET, PBRM1, IDH1, KMT2D, ATM, FAT1, TSC2, ERCC2, NOTCH3, LRP1B, ALK, FLCN, RB1, AKT3, CRLF2, FBXW7, SMC3, SETD2
